Paper: PMC12882720
Gene lists read by software from the paper's tables and supplementary files (Rummagene). Names were converted to human gene symbols, whatever the organism studied; row order is not kept.

Column: main.nxml-Table_2-Gene; main.nxml-Table_5-Gene_Expression_and_eGFR; main.nxml-Table_5-Unnamed_3; main.nxml-Table_6-Gene; main.nxml-Table_6-Unnamed_7; and 1 more
Genes (10): ADAMTS1, CAV1, ESAM, ESM1, HPSE, HYAL1, ICAM1, MMP2, MMP9, NOS3

Column: main.nxml-Table_4-Transcripts
Genes (5): ADAMTS1, HPSE, HYAL1, MMP2, MMP9
